Paper: PMC6482271
Source: Rummagene, which extracts columns of genes from supplementary tables. Genes are given as human symbols even where the study used another organism, and not in the table's order.

Column: fnins-13-00381.nxml--Enzyme
Caption: the presence of PTMs in α-synuclein is able to influence its aggregation and toxicity (**Table 1**)  Functional consequences of the major PTMs on α-synucleinCKIIGRK2PLK2SIAHCHIPPIAS2Calpain INeurosin–OGT
Genes (6): CSNK2A1 GRK2 OGT PIAS2 PLK2 STUB1
